Paper: PMC7754397
Source: Rummagene, which extracts columns of genes from supplementary tables. Genes are given as human symbols even where the study used another organism, and not in the table's order.

Column: IMCB-98-883-s006.docx-0-Amplicon; IMCB-98-883-s005.docx-0-Amplicon
Caption: Supplementary table 2  Click here for additional data file
Genes (8): BAX, BCL2L11, CCL17, CCL18, CCL2, CCL22, CD209, MRC1

Column: IMCB-98-883-s006.docx-0-Amplicon_1; IMCB-98-883-s005.docx-0-Amplicon_1
Caption: Supplementary table 2  Click here for additional data file
Genes (7): CD68, CXCL10, HIF1A, IL12A, KLF4, NOS2, TNF
